Paper: PMC546174
Gene lists read by software from the paper's tables and supplementary files (Rummagene). Names were converted to human gene symbols, whatever the organism studied; row order is not kept.

Column: gni002.nxml--Gene_name
Caption: At least one enzyme that catalyzes each of the 17 known modifications was examined (**Table 2**)  RNA modification enzymes and their targetsTRM1TRM2TRM3TRM4TRM5TRM7TRM8TRM9TRM10GCD10GCD14DIM1SPB1NOP2NOP1DUS1DUS2DUS3DUS4PUS1PUS2PUS3PUS4PUS5PUS6PUS7CBF5TAD1MOD5
Genes (19): ALKBH8, DKC1, DUS1L, DUS2, DUS3L, DUS4L, METTL1, NOP2, NSUN2, PUS1, PUS3, PUS7, TARBP1, TRIT1, TRMT1, TRMT10A, TRMT5, TRMT61A, TRUB1
